Source: Rummagene, which extracts columns of genes from supplementary tables. Genes are given as human symbols even where the study used another organism, and not in the table's order.

Genes (1125): AADAT, AARS1, AARSD1, ABCE1, ABCF3, ABI1, ABT1, ACACA, ACO2, ACTA1, ACTB, ACTG1, ACTN1, ACTR2, ACTR5, ACTR6, ACVR1, ACVR1C, ACY1, ADI1, ADIPOR2, AGER, AGFG1, AGL, AGO2, AGO3, AGO4, AHR, AHSA1, AIFM1, AIP, AIRE, AKT1, AKT2, AKT3, ALAS2, ALDH1A1, ALDH2, ALDH3B1, ALDH4A1, ALDOA, ALDOB, ALG2, ALK, AMD1, AMFR, ANAPC11, ANK2, ANXA2, ANXA6, AP1G1, AP1M1, APAF1, APEX1, APOB, APP, AR, ARF6, ARFRP1, ARG1, ARHGAP1, ARHGAP22, ARL1, ARNT, ARPC1A, ARRB1, ARRB2, ASB1, ASB12, ASB2, ASB3, ASB4, ASB6, ASB7, ASCC3, ASGR1, ASL, ATCAY, ATG12, ATG5, ATIC, ATOX1, ATP2A2, ATP5F1A, ATP5F1B, ATP5F1C, ATP6V0A1, ATP6V1B2, ATP6V1E1, ATXN1, AURKA, AURKB, BABAM2, BAG1, BAG2, BAG3, BAG4, BAG6, BAK1, BAX, BCAR3, BCAT1, BCAT2, BCCIP, BCL2, BCL2L1, BCL6, BID, BIN3, BIRC2, BIRC3, BIRC5, BLM, BMAL1, BMPR1B, BRAF, BRCA1, BRF2, BRMS1, BRSK1, BRSK2, BTRC, BYSL, CA2, CACNA1E, CACYBP, CAD, CALM1, CAMK1D, CAMK2D, CANX, CAPZA1, CAPZB, CASP3, CASP4, CASP9, CBS, CCAR1, CCNB1, CCT2, CCT3, CCT4, CCT6A, CCT8, CD40, CDC14A, CDC16, CDC20, CDC23, CDC25C, CDC27, CDC37, CDC37L1, CDC40, CDC42, CDC45, CDC5L, CDH1, CDK1, CDK11B, CDK2, CDK3, CDK4, CDK5, CDK5R1, CDK6, CDK7, CDK9, CDKN2A, CFAP52, CFLAR, CFTR, CHD1, CHEK1, CHEK2, CHIC2, CHM, CHORDC1, CHTF18, CHUK, CITED1, CLCN2, CLCN5, CLK1, CLPX, CLTA, CLTC, CNN2, CNOT3, CNOT6L, CNOT8, CNR2, COG5, COG6, COG7, COL7A1, COPB2, COPG1, COPG2, COPS2, COPS3, COPS4, COPS5, COPS6, COPS7A, COPS8, COQ2, COQ6, COQ7, CORO6, COX6B1, CPNE1, CPNE2, CPNE4, CPOX, CPSF3, CRAT, CRNKL1, CRY2, CSE1L, CSNK1G3, CSNK2A1, CSNK2A2, CSNK2B, CTNNB1, CUL4A, CUL5, CXCR4, CYCS, CYP2E1, CYP3A4, CYP3A43, DAP3, DAPK1, DAPK2, DAPK3, DARS1, DCAF13, DCUN1D1, DDX24, DDX49, DDX51, DEDD, DERL1, DES, DGKE, DHFR, DHX16, DHX35, DHX37, DISC1, DKC1, DLD, DLG4, DLST, DMC1, DMWD, DNAAF4, DNAJA1, DNAJA2, DNAJA3, DNAJA4, DNAJB1, DNAJB11, DNAJB6, DNAJC3, DNAJC7, DNM1L, DNMT1, DPH1, DPP3, DRAM2, DRC7, DYNLL1, ECPAS, EED, EEF1A1, EEF1G, EEF2, EEF2K, EGFR, EIF1B, EIF2AK1, EIF2AK2, EIF2AK3, EIF2AK4, EIF2B1, EIF2B2, EIF3A, EIF3H, EIF4A1, EIF4E, EIF4EBP1, EIF6, ELAVL2, ELF3, ELOA, ELOB, ELOC, ENO1, ENTPD5, EP300, EPAS1, EPB41, EPHA2, EPRS1, EPX, ERBB2, ERBB3, ERCC2, ERCC3, ERCC5, ERH, ERN1, ESR1, ESR2, EWSR1, EXOC5, EXOC6, EXOSC9, EXT1, EXT2, F2R, FA2H, FAM162A, FANCA, FANCC, FARSA, FASN, FBLN2, FBP1, FBXO33, FBXW11, FBXW7, FCHSD1, FDXR, FECH, FERRY3, FES, FGR, FH, FHIT, FKBP1A, FKBP4, FKBP5, FKBP6, FKBP8, FKBPL, FLNA, FLT1, FLT3, FNBP1, FNIP1, FOS, FTL, FTSJ1, FXR1, FYN, FZR1, GABARAPL2, GAK, GALK2, GALNT10, GAPDH, GCH1, GCN1, GDI1, GFAP, GFM1, GFPT2, GGPS1, GH1, GINS2, GJA1, GLB1, GLDC, GLMN, GLRX5, GLUL, GMPPB, GNA12, GNA13, GNA15, GNAI2, GNAO1, GNAQ, GNAS, GNB2, GNB5, GNG2, GOLGA1, GOT2, GPI, GPN1, GPR37, GPS1, GPT, GPX7, GRB2, GRIN1, GRIN2B, GRIN2D, GRK2, GRK6, GRPEL1, GSK3B, GSPT1, GSTA3, GSTK1, GTF2E2, GUCY1A1, GUCY1A2, GUCY1B1, GZMA, H1-1, H1-2, H1-3, H1-4, H2AC11, H2AX, H2AZ2, H2BC21, H3-3A, H4C1, HACD3, HAP1, HARS1, HAT1, HBS1L, HCFC1, HDAC1, HDAC3, HDAC6, HDLBP, HGH1, HGS, HIF1A, HIF3A, HK1, HKDC1, HLA-B, HLA-C, HMGCR, HMGCS1, HNRNPA1, HNRNPD, HNRNPH1, HOOK1, HRAS, HSBP1, HSF1, HSP90AA1, HSP90AB1, HSP90B1, HSPA14, HSPA1A, HSPA1B, HSPA2, HSPA4, HSPA5, HSPA8, HSPA9, HSPBP1, HSPD1, HSPE1, HSPH1, HTR2A, HUS1, IARS2, ICMT, IDH3A, IDI1, IGF1R, IKBKB, IKBKE, IKBKG, ILK, ING3, INSR, IP6K2, IPO4, IPO7, IRAK1, IRF3, IRF4, IRS1, IRS4, ITGA3, ITGB1, ITGB1BP2, ITPR3, JAK1, JAK2, KAT2B, KAT7, KCNH2, KCNJ11, KCNMA1, KDELR2, KDM1A, KDR, KHDRBS1, KHDRBS2, KIT, KLHL27, KLHL8, KPNA5, KPNB1, KRI1, KRT18, KRT7, KSR1, KYAT3, LAMP2, LATS1, LCK, LDB3, LDHA, LDHD, LIG4, LMAN1, LMX1B, LOXHD1, LRP1, LRRK2, LSM1, LUC7L2, LXN, LY96, MAD2L1, MAP2K1, MAP2K4, MAP3K1, MAP3K11, MAP3K14, MAP3K3, MAP3K5, MAP3K7, MAP3K8, MAPK1, MAPK10, MAPK13, MAPK14, MAPK3, MAPK7, MAPK8, MAPT, MAT2A, MBLAC1, MCC, MCF2, MCM6, MDH1, MDM2, MED19, MED9, MEOX2, MEPCE, METTL2B, MGMT, MIB1, MINK1, MLF1, MLH1, MLLT3, MLST8, MME, MMP2, MNAT1, MON1A, MORN4, MOS, MPG, MPHOSPH10, MPP1, MPST, MRE11, MRM1, MRPS2, MS4A2, MSH2, MSH4, MSL1, MSMO1, MSR1, MST1R, MTHFD1, MTMR6, MTO1, MTTP, MUC1, MYC, MYG1, MYH10, MYH7, MYH9, MYO1F, MYO5B, MYOD1, MYORG, NADSYN1, NAF1, NANS, NAP1L1, NASP, NBN, NDC80, NDRG1, NDUFV2, NEDD8, NEK6, NF1, NFAT5, NFKB1, NFKB2, NFKBIA, NFKBIB, NFKBIE, NFYB, NIF3L1, NLRC4, NLRP12, NLRP2, NLRP3, NLRP4, NME2, NOA1, NOD1, NOD2, NOP14, NOP2, NOP53, NOS1, NOS3, NPAS2, NPAT, NPEPPS, NPLOC4, NPM1, NPR1, NPY, NQO1, NR1I2, NR2C2, NR2E1, NR3C1, NR3C2, NRAS, NRF1, NTHL1, NTRK2, NUAK2, NUBP2, NUDC, NUDCD2, NUDT21, NUFIP1, NUMA1, NUP133, NUP62, NUP88, OAT, OBI1, OGDH, OLA1, OSBPL8, OTUD4, OTUD5, OXNAD1, P2RX7, PACSIN1, PACSIN2, PACSIN3, PAFAH1B1, PAFAH1B2, PAK1, PAK2, PAPOLA, PAPSS2, PARD6A, PC, PDE2A, PDE4A, PDGFA, PDHA2, PDHB, PDP1, PDPK1, PDXP, PELO, PEX10, PEX13, PEX14, PEX19, PEX5, PFKFB2, PFKL, PFKP, PGAM5, PGD, PGK1, PGM1, PGR, PHB2, PHC1, PHLDA3, PHLPP1, PHYH, PIGW, PIH1D1, PIM1, PIN1, PINK1, PINX1, PKLR, PKM, PLB1, PLEKHO1, PLIN1, PLK1, PLN, PLPP1, PLRG1, PM20D1, PMM2, PMPCA, PNPO, POLA1, POLA2, POLD1, POLE, POLH, POLR1B, POLR1C, POLR1D, POLR1E, POLR2C, POLR3B, POLR3D, POR, POU2F1, PPARA, PPARD, PPCDC, PPID, PPIL2, PPP1CA, PPP1R12B, PPP1R15A, PPP1R7, PPP2CA, PPP2R1A, PPP2R1B, PPP2R2A, PPP2R2B, PPP2R3A, PPP2R5C, PPP3CA, PPP3CB, PPP3R1, PPP4C, PPP5C, PPP6C, PRKAA1, PRKAA2, PRKAB1, PRKAB2, PRKACA, PRKACB, PRKCA, PRKCD, PRKCE, PRKCI, PRKDC, PRKN, PRKX, PRLR, PRMT1, PRMT5, PRNP, PRPF4, PRPS1, PRRT2, PSAT1, PSMA3, PSMB2, PSMB5, PSMC2, PSMC4, PSMD1, PSMD2, PSMD4, PSTPIP1, PTGES3, PTMA, PTP4A3, PTPN2, PWP2, PYGM, RAB11A, RAB5A, RAB5IF, RAB6B, RAB7A, RAC1, RACK1, RAD1, RAD17, RAD23A, RAD23B, RAD50, RAD51, RAD54L, RAD9A, RAE1, RAF1, RALA, RALBP1, RALGPS1, RAP1A, RARA, RARG, RASA1, RASGRF1, RB1, RBM19, RBM39, RBMX2, RBX1, REL, RELB, RET, RFC2, RFC5, RFXANK, RGS13, RGS2, RHOA, RICTOR, RIGI, RIPK1, RIPK2, RIPK3, RNF2, RNF7, RPA1, RPAP1, RPAP2, RPAP3, RPL18, RPL18A, RPL22, RPL23, RPL24, RPL27A, RPL36AL, RPL5, RPL7, RPLP0, RPS11, RPS13, RPS15A, RPS18, RPS2, RPS27A, RPS3A, RPS4X, RPS5, RPS6, RPS6KA1, RPS6KB1, RPS7, RPS9, RPSA, RPTOR, RRM1, RSPH3, RSPH6A, RUNX1T1, RUNX2, RUVBL1, RUVBL2, RYK, RYR1, S100A1, S100A12, S100A4, S100A6, S100B, S100P, SAE1, SDHD, SEC23A, SEC24B, SEC24C, SEH1L, SELENOI, SELENOS, SEPTIN14, SEPTIN3, SEPTIN7, SERINC3, SF3A2, SFXN5, SGK1, SGTA, SGTB, SHMT1, SIAH1, SIAH2, SIM1, SIRT1, SIRT3, SKIC2, SKP1, SLC12A2, SLC25A1, SLC25A19, SLC25A3, SLC25A35, SLC25A37, SLC25A4, SLC29A1, SLC2A4, SLC34A1, SLC5A1, SMAD1, SMAD2, SMAD3, SMAD4, SMAD9, SMARCA1, SMARCA4, SMARCC1, SMARCC2, SMC1A, SMC2, SMC3, SMC6, SMURF1, SMURF2, SMYD1, SMYD2, SMYD3, SNCA, SNRK, SNRPB, SOD1, SORD, SOX9, SP1, SPTAN1, SQLE, SRC, SRP19, SRP54, SRP68, SRPK1, SSB, ST13, STAM, STARD13, STAT3, STIP1, STK11, STK24, STK26, STK36, STK38L, STMN1, STT3B, STUB1, STX12, STX16, STX5, SUGT1, SUMO4, SVIP, SYN1, SYNJ1, SYVN1, TAB1, TAB2, TAB3, TADA3, TAF10, TAF5, TAL1, TANK, TASP1, TBK1, TBL1X, TBL3, TBP, TCERG1, TCOF1, TCP1, TDP2, TECR, TERF2IP, TERT, TEX261, TFE3, TFRC, TG, TGFBR1, TGFBR2, TH, THRA, THRB, TIMM44, TIMM50, TIMP2, TJP1, TLN2, TLR1, TLR2, TLR4, TLR6, TM4SF1, TMBIM4, TMPRSS13, TNFRSF10D, TNFRSF14, TNFRSF1A, TNFRSF1B, TNIK, TNNI3K, TOMM20, TOMM34, TOMM40, TOMM70, TP53, TP53RK, TPI1, TPM3, TPMT, TRADD, TRAF1, TRAF2, TRAF6, TRAP1, TRAPPC3, TRIAP1, TRIM24, TRIP12, TRMT5, TRMU, TRUB2, TSC22D1, TSC22D4, TSN, TSPAN17, TSSK6, TTC1, TTC4, TUBA1A, TUBA1C, TUBB4B, TVP23B, TYK2, TYW1, U2AF2, UBA1, UBA3, UBA52, UBB, UBC, UBE2D1, UBE2D2, UBE2D3, UBE2D4, UBE2E2, UBE2G2, UBE2J2, UBE2M, UBE2N, UBE2Q1, UBE4B, UCHL1, UFD1, ULK2, UNC119, UNC45B, UNC50, USO1, USP13, USP19, USP49, UTP18, UTP20, VCP, VCPIP1, VDAC1, VDAC3, VHL, VIM, VPS39, VWF, WARS2, WASL, WDR33, WDR43, WDR46, WDR59, WDR82, WEE1, WIPI2, WRAP73, WWP1, XIAP, XPNPEP1, XPO1, XPO5, XRCC5, XRCC6, YES1, YWHAB, YWHAG, YWHAH, YWHAQ, YWHAZ, ZAP70, ZC3H14, ZRANB1
Column: pone.0026044.s004.xls-Interactors-Gene_name
Caption: 250 Hsp90-interacting proteins, which were not present in the public PPI databases (indicated in **Table S1**)  Excel file with the full list of interactors and interaction pairs and associated information of Hsp90Int.(XLS)  Click here for additional data file

Genes (935): AADAT, AARSD1, ABCE1, ABCF3, ABI1, ABT1, ACACA, ACO2, ACTA1, ACTB, ACTG1, ACTN1, ACTR2, ACTR5, ACTR6, ACVR1, ACVR1C, ACY1, ADI1, AGER, AGFG1, AGL, AGO2, AGO3, AGO4, AHR, AHSA1, AIFM1, AIP, AIRE, AKT1, AKT2, ALAS2, ALDH1A1, ALDH2, ALDH3B1, ALDH4A1, ALDOA, ALDOB, ALK, AMD1, AMFR, ANAPC11, ANK2, ANXA6, AP1M1, APAF1, APEX1, APOB, APP, AR, ARF6, ARFRP1, ARG1, ARHGAP1, ARHGAP22, ARNT, ARPC1A, ARRB1, ARRB2, ASB1, ASB12, ASB2, ASB3, ASB4, ASB6, ASB7, ATCAY, ATG12, ATG5, ATIC, ATOX1, ATP2A2, ATP5F1A, ATP5F1B, ATP5F1C, ATP6V0A1, ATP6V1B2, ATP6V1E1, ATXN1, AURKA, BABAM2, BAG1, BAG2, BAG3, BAG4, BAG6, BAK1, BAX, BCAR3, BCAT1, BCAT2, BCCIP, BCL2, BCL2L1, BIN3, BIRC2, BIRC5, BMAL1, BMPR1B, BRAF, BRCA1, BRF2, BRMS1, BRSK1, BRSK2, BTRC, BYSL, CA2, CACNA1E, CACYBP, CAD, CALM1, CAMK1D, CAMK2D, CANX, CAPZA1, CAPZB, CASP3, CASP4, CASP9, CBS, CCAR1, CCNB1, CCT2, CCT3, CCT4, CCT6A, CCT8, CD40, CDC14A, CDC16, CDC20, CDC23, CDC27, CDC37, CDC37L1, CDC40, CDC42, CDC45, CDC5L, CDH1, CDK1, CDK2, CDK3, CDK4, CDK5, CDK6, CDK7, CDK9, CDKN2A, CFAP52, CFLAR, CFTR, CHD1, CHEK1, CHEK2, CHM, CHORDC1, CHTF18, CHUK, CITED1, CLK1, CLTC, CNOT3, CNOT6L, COL7A1, COPB2, COPG1, COPS2, COPS3, COPS4, COPS5, COPS6, COPS7A, COPS8, COQ2, COQ6, COQ7, CORO6, COX6B1, CPNE1, CPNE2, CPNE4, CPSF3, CRAT, CRNKL1, CRY2, CSE1L, CSNK1G3, CSNK2A1, CSNK2A2, CSNK2B, CTNNB1, CUL4A, CUL5, CXCR4, CYCS, CYP3A43, DAP3, DAPK1, DARS1, DCAF13, DCUN1D1, DDX24, DDX49, DDX51, DERL1, DGKE, DHFR, DHX16, DHX37, DISC1, DKC1, DLD, DLG4, DLST, DMC1, DMWD, DNAJA1, DNAJA2, DNAJA3, DNAJB1, DNAJB11, DNAJB6, DNAJC3, DNAJC7, DNM1L, DPH1, DRAM2, DRC7, DYNLL1, ECPAS, EED, EEF1A1, EEF1G, EEF2, EGFR, EIF1B, EIF2AK1, EIF2AK2, EIF2AK3, EIF2AK4, EIF2B1, EIF2B2, EIF3A, EIF3H, EIF4A1, EIF4E, EIF4EBP1, EIF6, ELAVL2, ELF3, ELOA, ELOB, ELOC, ENO1, ENTPD5, EPB41, EPRS1, ERBB2, ERBB3, ERCC2, ERCC3, ERCC5, ERH, ERN1, ESR1, ESR2, EWSR1, EXOC5, EXOC6, EXOSC9, EXT1, EXT2, FA2H, FAM162A, FANCA, FANCC, FARSA, FASN, FBP1, FBXO33, FBXW11, FBXW7, FCHSD1, FERRY3, FES, FGR, FH, FHIT, FKBP1A, FKBP4, FKBP5, FKBP6, FKBP8, FKBPL, FLNA, FLT3, FNBP1, FNIP1, FTL, FTSJ1, FXR1, FYN, FZR1, GABARAPL2, GAK, GALK2, GALNT10, GAPDH, GCH1, GCN1, GFM1, GFPT2, GGPS1, GH1, GINS2, GJA1, GLDC, GLMN, GLRX5, GLUL, GMPPB, GNA12, GNA13, GNA15, GNAI2, GNAQ, GNAS, GNB5, GOLGA1, GOT2, GPI, GPN1, GPR37, GPS1, GPT, GPX7, GRB2, GRIN1, GRIN2B, GRIN2D, GRPEL1, GSPT1, GSTK1, GTF2E2, GUCY1A2, GUCY1B1, GZMA, H1-2, H2AX, H2AZ2, H2BC21, H4C1, HACD3, HAP1, HAT1, HCFC1, HDAC1, HDAC3, HDLBP, HGH1, HGS, HIF1A, HK1, HKDC1, HLA-B, HLA-C, HMGCR, HMGCS1, HNRNPA1, HNRNPD, HNRNPH1, HOOK1, HRAS, HSBP1, HSF1, HSP90AA1, HSP90AB1, HSP90B1, HSPA1A, HSPA1B, HSPA2, HSPA4, HSPA5, HSPA8, HSPA9, HSPBP1, HSPD1, HSPE1, HSPH1, HTR2A, HUS1, ICMT, IDH3A, IDI1, IKBKB, IKBKE, IKBKG, IP6K2, IPO4, IPO7, IRAK1, IRF4, IRS1, IRS4, ITGA3, ITGB1, JAK2, KAT2B, KAT7, KCNMA1, KDELR2, KDM1A, KDR, KHDRBS1, KHDRBS2, KPNA5, KPNB1, KRI1, KRT18, KRT7, KYAT3, LCK, LDB3, LDHA, LDHD, LIG4, LMX1B, LRP1, LSM1, LUC7L2, LXN, MAD2L1, MAP2K1, MAP2K4, MAP3K1, MAP3K14, MAP3K3, MAP3K5, MAP3K7, MAP3K8, MAPK1, MAPK13, MAPK14, MAPK7, MAPT, MAT2A, MCC, MCF2, MCM6, MDH1, MED19, MED9, MEPCE, METTL2B, MGMT, MIB1, MINK1, MLF1, MLH1, MLST8, MME, MMP2, MNAT1, MON1A, MOS, MPG, MPHOSPH10, MPST, MRM1, MRPS2, MS4A2, MSH2, MSH4, MSL1, MSMO1, MTHFD1, MTMR6, MTO1, MYC, MYG1, MYH10, MYH7, MYH9, MYO1F, MYO5B, MYOD1, MYORG, NADSYN1, NAF1, NAP1L1, NASP, NDC80, NDRG1, NEDD8, NEK6, NF1, NFKB1, NFKB2, NFKBIA, NFKBIB, NFKBIE, NFYB, NIF3L1, NME2, NOA1, NOD1, NOP14, NOP2, NOP53, NOS3, NPAT, NPEPPS, NPLOC4, NPM1, NQO1, NR2C2, NR2E1, NR3C1, NR3C2, NRAS, NRF1, NTHL1, NUAK2, NUDC, NUDCD2, NUDT21, NUP133, NUP62, NUP88, OAT, OGDH, OLA1, OTUD4, OTUD5, OXNAD1, PACSIN1, PACSIN2, PACSIN3, PAFAH1B1, PAK1, PAK2, PAPOLA, PAPSS2, PARD6A, PDE2A, PDE4A, PDHA2, PDHB, PDP1, PDPK1, PELO, PEX10, PEX13, PEX14, PEX19, PEX5, PFKFB2, PFKL, PFKP, PGAM5, PGD, PGK1, PGM1, PGR, PHB2, PHLDA3, PHLPP1, PHYH, PIGW, PIH1D1, PIM1, PIN1, PINK1, PINX1, PKLR, PKM, PLEKHO1, PLK1, PLN, PLRG1, PMM2, PMPCA, PNPO, POLA1, POLA2, POLD1, POLE, POLR1B, POLR1C, POLR1D, POLR1E, POLR2C, POLR3B, POLR3D, POR, POU2F1, PPARA, PPCDC, PPID, PPIL2, PPP1CA, PPP1R15A, PPP1R7, PPP2CA, PPP2R1A, PPP2R1B, PPP2R2A, PPP2R2B, PPP2R3A, PPP2R5C, PPP3CA, PPP3CB, PPP4C, PPP5C, PPP6C, PRKAA1, PRKAA2, PRKAB1, PRKAB2, PRKACA, PRKACB, PRKCA, PRKCD, PRKCE, PRKCI, PRKDC, PRKN, PRKX, PRMT1, PRNP, PRPF4, PRPS1, PRRT2, PSMA3, PSMB2, PSMB5, PSMC2, PSMC4, PSMD1, PSMD2, PSMD4, PSTPIP1, PTGES3, PTMA, PTP4A3, PTPN2, PWP2, PYGM, RAB11A, RAB5A, RAB5IF, RAB6B, RAB7A, RAC1, RACK1, RAD1, RAD17, RAD23A, RAD23B, RAD50, RAD51, RAD54L, RAD9A, RAE1, RAF1, RALA, RALBP1, RAP1A, RARA, RARG, RASA1, RASGRF1, RB1, RBM19, RBM39, RBMX2, RBX1, REL, RELB, RFC2, RFC5, RFXANK, RGS13, RGS2, RHOA, RICTOR, RIGI, RIPK1, RIPK2, RIPK3, RNF2, RNF7, RPA1, RPAP1, RPAP2, RPAP3, RPL18, RPL18A, RPL23, RPL24, RPL27A, RPL36AL, RPL5, RPL7, RPS11, RPS13, RPS15A, RPS18, RPS27A, RPS3A, RPS4X, RPS5, RPS7, RPS9, RPTOR, RRM1, RUNX1T1, RUNX2, RUVBL1, RUVBL2, RYR1, S100A1, S100A12, S100A4, S100A6, S100B, S100P, SAE1, SDHD, SEC23A, SEC24B, SEC24C, SEH1L, SELENOI, SELENOS, SEPTIN14, SEPTIN3, SEPTIN7, SERINC3, SF3A2, SFXN5, SGK1, SGTA, SGTB, SHMT1, SIAH1, SIM1, SIRT1, SIRT3, SKIC2, SKP1, SLC25A1, SLC25A19, SLC25A37, SLC25A4, SLC2A4, SLC34A1, SLC5A1, SMAD1, SMAD2, SMAD3, SMAD4, SMAD9, SMARCA1, SMARCA4, SMARCC1, SMARCC2, SMC1A, SMC2, SMC3, SMC6, SMURF1, SMURF2, SMYD2, SNRK, SNRPB, SOD1, SORD, SOX9, SP1, SPTAN1, SQLE, SRC, SRP19, SRP54, SRP68, SRPK1, ST13, STAM, STARD13, STAT3, STIP1, STK11, STK24, STK26, STK38L, STMN1, STT3B, STUB1, STX12, STX16, STX5, SUGT1, SUMO4, SVIP, SYN1, SYNJ1, SYVN1, TAB1, TAB2, TADA3, TAF10, TAF5, TAL1, TANK, TBK1, TBL1X, TBL3, TBP, TCERG1, TCOF1, TCP1, TDP2, TECR, TERF2IP, TERT, TEX261, TFE3, TFRC, TG, TGFBR1, TGFBR2, THRB, TIMM44, TIMM50, TIMP2, TJP1, TLR1, TLR2, TLR4, TLR6, TMBIM4, TNFRSF10D, TNFRSF14, TNFRSF1A, TNFRSF1B, TNIK, TNNI3K, TOMM20, TOMM34, TOMM40, TOMM70, TP53, TP53RK, TPI1, TPM3, TRADD, TRAF1, TRAF2, TRAF6, TRAP1, TRAPPC3, TRIAP1, TRIM24, TRIP12, TRMT5, TRMU, TSC22D1, TSC22D4, TSN, TSPAN17, TSSK6, TTC1, TTC4, TUBA1A, TUBA1C, TUBB4B, TVP23B, TYW1, U2AF2, UBA1, UBA3, UBA52, UBB, UBC, UBE2D1, UBE2D2, UBE2G2, UBE2J2, UBE2M, UBE2N, UBE2Q1, UBE4B, UCHL1, UFD1, ULK2, UNC119, UNC45B, USO1, USP13, USP19, USP49, UTP20, VCP, VCPIP1, VDAC1, VDAC3, VHL, VPS39, VWF, WARS2, WASL, WDR33, WDR43, WDR46, WDR59, WDR82, WIPI2, WRAP73, XIAP, XPO1, XPO5, XRCC5, XRCC6, YWHAB, YWHAG, YWHAH, YWHAQ, YWHAZ, ZAP70, ZC3H14, ZRANB1
Column: pone.0026044.s004.xls-Interactions-Interactor_A

Genes (1028): AADAT, AARS1, AARSD1, ABCE1, ABCF3, ABI1, ABT1, ACACA, ACO2, ACTA1, ACTB, ACTG1, ACTN1, ACTR2, ACTR5, ACTR6, ACVR1, ACY1, ADIPOR2, AGER, AGL, AGO2, AGO4, AHR, AHSA1, AIFM1, AIP, AKT1, AKT2, AKT3, ALAS2, ALDH1A1, ALDH2, ALDH3B1, ALDH4A1, ALDOA, ALDOB, ALG2, ALK, AMD1, AMFR, ANAPC11, ANK2, ANXA2, ANXA6, AP1G1, AP1M1, APAF1, APEX1, APOB, APP, AR, ARF6, ARFRP1, ARG1, ARHGAP1, ARHGAP22, ARL1, ARNT, ARPC1A, ARRB1, ARRB2, ASB2, ASB4, ASCC3, ASGR1, ASL, ATCAY, ATG12, ATG5, ATIC, ATOX1, ATP2A2, ATP5F1A, ATP5F1B, ATP5F1C, ATP6V1B2, ATP6V1E1, ATXN1, AURKA, AURKB, BAG1, BAG2, BAG3, BAG4, BAG6, BAK1, BAX, BCAR3, BCAT1, BCAT2, BCCIP, BCL2, BCL2L1, BCL6, BID, BIN3, BIRC2, BIRC3, BIRC5, BLM, BMAL1, BMPR1B, BRAF, BRCA1, BRF2, BRSK2, BTRC, BYSL, CA2, CACNA1E, CACYBP, CAD, CALM1, CAMK1D, CAMK2D, CANX, CAPZA1, CASP3, CASP4, CASP9, CBS, CCAR1, CCNB1, CCT2, CCT3, CCT4, CCT6A, CCT8, CD40, CDC14A, CDC16, CDC20, CDC23, CDC25C, CDC27, CDC37, CDC37L1, CDC42, CDC45, CDC5L, CDH1, CDK1, CDK11B, CDK2, CDK3, CDK4, CDK5, CDK5R1, CDK6, CDK7, CDK9, CDKN2A, CFLAR, CFTR, CHD1, CHEK1, CHEK2, CHIC2, CHORDC1, CHTF18, CHUK, CITED1, CLCN2, CLCN5, CLK1, CLPX, CLTA, CLTC, CNN2, CNOT3, CNOT6L, CNOT8, CNR2, COG5, COG6, COG7, COL7A1, COPB2, COPG1, COPG2, COPS2, COPS3, COPS4, COPS5, COPS6, COPS7A, COPS8, COQ6, COQ7, CORO6, CPNE1, CPSF3, CRAT, CRNKL1, CRY2, CSE1L, CSNK1G3, CSNK2A1, CSNK2A2, CSNK2B, CTNNB1, CUL4A, CUL5, CXCR4, CYCS, CYP2E1, CYP3A4, CYP3A43, DAP3, DAPK1, DAPK2, DAPK3, DARS1, DCAF13, DCUN1D1, DDX24, DDX49, DDX51, DEDD, DERL1, DES, DGKE, DHFR, DHX16, DHX35, DHX37, DISC1, DKC1, DLD, DLG4, DLST, DMC1, DMWD, DNAAF4, DNAJA1, DNAJA2, DNAJA3, DNAJA4, DNAJB1, DNAJB11, DNAJB6, DNAJC3, DNAJC7, DNM1L, DNMT1, DPH1, DPP3, DYNLL1, ECPAS, EEF1A1, EEF1G, EEF2, EEF2K, EGFR, EIF1B, EIF2AK1, EIF2AK2, EIF2AK3, EIF2AK4, EIF2B1, EIF2B2, EIF3A, EIF3H, EIF4A1, EIF4E, EIF4EBP1, EIF6, ELF3, ELOA, ELOB, ELOC, ENO1, ENTPD5, EP300, EPAS1, EPB41, EPHA2, EPRS1, EPX, ERBB2, ERBB3, ERCC2, ERCC3, ERH, ERN1, ESR1, ESR2, EWSR1, EXOC5, EXOC6, EXOSC9, EXT1, EXT2, F2R, FA2H, FANCA, FANCC, FARSA, FASN, FBLN2, FBP1, FBXW11, FBXW7, FDXR, FERRY3, FES, FGR, FH, FHIT, FKBP1A, FKBP4, FKBP5, FKBP8, FKBPL, FLNA, FLT1, FLT3, FNBP1, FOS, FTL, FTSJ1, FXR1, FYN, FZR1, GAK, GALK2, GAPDH, GCH1, GCN1, GDI1, GFAP, GFM1, GFPT2, GGPS1, GH1, GJA1, GLB1, GLDC, GLMN, GLRX5, GLUL, GMPPB, GNA12, GNA13, GNA15, GNAI2, GNAO1, GNAQ, GNAS, GNB2, GNB5, GNG2, GOLGA1, GOT2, GPI, GPN1, GPR37, GPS1, GPX7, GRB2, GRIN1, GRIN2B, GRIN2D, GRK2, GRK6, GRPEL1, GSK3B, GSPT1, GSTA3, GSTK1, GTF2E2, GUCY1A1, GUCY1A2, GUCY1B1, GZMA, H1-1, H1-2, H1-3, H1-4, H2AC11, H2AX, H2AZ2, H2BC21, H3-3A, H4C1, HACD3, HAP1, HARS1, HAT1, HBS1L, HCFC1, HDAC1, HDAC3, HDAC6, HDLBP, HGH1, HGS, HIF1A, HIF3A, HK1, HKDC1, HLA-B, HLA-C, HMGCR, HMGCS1, HNRNPA1, HNRNPD, HNRNPH1, HOOK1, HRAS, HSBP1, HSF1, HSP90AA1, HSP90AB1, HSP90B1, HSPA14, HSPA1A, HSPA1B, HSPA2, HSPA4, HSPA5, HSPA8, HSPA9, HSPBP1, HSPD1, HSPE1, HSPH1, HTR2A, HUS1, IARS2, ICMT, IDH3A, IDI1, IGF1R, IKBKB, IKBKE, IKBKG, ILK, ING3, INSR, IPO4, IPO7, IRAK1, IRF3, IRF4, IRS1, IRS4, ITGA3, ITGB1, ITGB1BP2, ITPR3, JAK1, JAK2, KAT2B, KAT7, KCNH2, KCNJ11, KDELR2, KDR, KHDRBS1, KHDRBS2, KIT, KLHL27, KLHL8, KPNA5, KPNB1, KRI1, KRT18, KRT7, KSR1, KYAT3, LAMP2, LATS1, LCK, LDB3, LDHA, LIG4, LMAN1, LOXHD1, LRP1, LRRK2, LSM1, LUC7L2, LY96, MAD2L1, MAP2K1, MAP2K4, MAP3K1, MAP3K11, MAP3K14, MAP3K3, MAP3K5, MAP3K7, MAP3K8, MAPK1, MAPK10, MAPK13, MAPK14, MAPK7, MAPK8, MAPT, MAT2A, MBLAC1, MCC, MCF2, MCM6, MDH1, MDM2, MED19, MED9, MEOX2, MEPCE, METTL2B, MGMT, MLF1, MLH1, MLLT3, MLST8, MME, MMP2, MNAT1, MON1A, MORN4, MOS, MPG, MPHOSPH10, MPP1, MPST, MRE11, MRM1, MRPS2, MS4A2, MSH2, MSH4, MSMO1, MSR1, MST1R, MTHFD1, MTO1, MTTP, MUC1, MYC, MYG1, MYH10, MYH7, MYH9, MYO1F, MYO5B, MYOD1, NADSYN1, NAF1, NANS, NAP1L1, NASP, NBN, NDC80, NDRG1, NDUFV2, NEDD8, NF1, NFAT5, NFKB1, NFKB2, NFKBIA, NFKBIB, NFKBIE, NFYB, NIF3L1, NLRC4, NLRP12, NLRP2, NLRP3, NLRP4, NME2, NOA1, NOD1, NOD2, NOP14, NOP2, NOP53, NOS1, NOS3, NPAS2, NPAT, NPEPPS, NPLOC4, NPM1, NPR1, NPY, NQO1, NR1I2, NR2C2, NR3C1, NR3C2, NRAS, NRF1, NTHL1, NTRK2, NUAK2, NUBP2, NUDC, NUDT21, NUFIP1, NUMA1, NUP62, OAT, OBI1, OGDH, OLA1, OSBPL8, OTUD4, OXNAD1, P2RX7, PACSIN1, PACSIN2, PACSIN3, PAFAH1B1, PAFAH1B2, PAK1, PAK2, PAPOLA, PAPSS2, PARD6A, PC, PDE2A, PDE4A, PDGFA, PDHA2, PDHB, PDP1, PDPK1, PDXP, PELO, PEX10, PEX13, PEX14, PEX5, PFKFB2, PFKL, PFKP, PGAM5, PGD, PGK1, PGM1, PGR, PHB2, PHC1, PHLDA3, PHLPP1, PHYH, PIGW, PIH1D1, PIM1, PIN1, PINK1, PKLR, PKM, PLB1, PLEKHO1, PLIN1, PLK1, PLN, PLPP1, PLRG1, PM20D1, PMM2, PMPCA, PNPO, POLA2, POLE, POLH, POLR1B, POLR1C, POLR1D, POLR1E, POLR2C, POLR3B, POR, POU2F1, PPARA, PPARD, PPCDC, PPID, PPP1CA, PPP1R12B, PPP1R15A, PPP1R7, PPP2CA, PPP2R1A, PPP2R1B, PPP2R2A, PPP2R2B, PPP2R3A, PPP2R5C, PPP3CA, PPP3CB, PPP3R1, PPP4C, PPP5C, PPP6C, PRKAA1, PRKAA2, PRKAB1, PRKAB2, PRKACA, PRKACB, PRKCA, PRKCD, PRKCE, PRKCI, PRKDC, PRKN, PRKX, PRLR, PRMT1, PRMT5, PRNP, PRPF4, PRPS1, PRRT2, PSAT1, PSMA3, PSMB2, PSMB5, PSMC2, PSMC4, PSMD1, PSMD2, PSMD4, PTGES3, PTMA, PTP4A3, PTPN2, PWP2, PYGM, RAB11A, RAB5A, RAB6B, RAB7A, RAC1, RACK1, RAD1, RAD17, RAD23A, RAD23B, RAD50, RAD51, RAD54L, RAD9A, RAF1, RALBP1, RALGPS1, RAP1A, RARA, RASA1, RB1, RBM19, RBM39, RBMX2, RBX1, REL, RELB, RET, RFC2, RFC5, RGS2, RHOA, RICTOR, RIGI, RIPK1, RIPK2, RIPK3, RNF2, RNF7, RPA1, RPAP1, RPAP2, RPAP3, RPL18, RPL18A, RPL22, RPL23, RPL27A, RPL36AL, RPL5, RPL7, RPLP0, RPS11, RPS13, RPS15A, RPS18, RPS2, RPS27A, RPS3A, RPS4X, RPS5, RPS6, RPS6KA1, RPS6KB1, RPS7, RPS9, RPSA, RPTOR, RRM1, RSPH3, RSPH6A, RUNX1T1, RUNX2, RUVBL1, RUVBL2, RYK, RYR1, S100A1, S100A12, S100A4, S100A6, S100B, S100P, SAE1, SEC23A, SEH1L, SELENOI, SEPTIN14, SEPTIN3, SEPTIN7, SF3A2, SGK1, SGTA, SGTB, SHMT1, SIAH1, SIAH2, SIRT1, SIRT3, SKIC2, SKP1, SLC12A2, SLC25A1, SLC25A19, SLC25A3, SLC25A35, SLC25A4, SLC29A1, SLC2A4, SMAD1, SMAD2, SMAD3, SMAD4, SMAD9, SMARCA1, SMARCA4, SMARCC1, SMARCC2, SMC1A, SMC2, SMC3, SMC6, SMURF1, SMURF2, SMYD1, SMYD2, SMYD3, SNCA, SNRK, SOD1, SORD, SP1, SPTAN1, SQLE, SRC, SRP19, SRP54, SRP68, SRPK1, ST13, STAM, STARD13, STAT3, STIP1, STK11, STK24, STK26, STK36, STK38L, STMN1, STT3B, STUB1, STX12, STX16, STX5, SUGT1, SVIP, SYN1, SYNJ1, SYVN1, TAB1, TAB2, TAB3, TADA3, TAF10, TAF5, TAL1, TANK, TASP1, TBK1, TBL1X, TBL3, TBP, TCERG1, TCOF1, TCP1, TECR, TERF2IP, TERT, TEX261, TFE3, TFRC, TG, TGFBR1, TGFBR2, TH, THRA, TIMM44, TIMM50, TIMP2, TJP1, TLN2, TLR1, TLR2, TLR4, TM4SF1, TMBIM4, TMPRSS13, TNFRSF10D, TNFRSF14, TNFRSF1A, TNFRSF1B, TNIK, TOMM20, TOMM34, TOMM40, TOMM70, TP53, TP53RK, TPI1, TPM3, TPMT, TRADD, TRAF1, TRAF2, TRAF6, TRAP1, TRAPPC3, TRIM24, TRIP12, TRMT5, TRMU, TRUB2, TSC22D1, TSC22D4, TSN, TTC1, TTC4, TUBA1A, TUBA1C, TUBB4B, TVP23B, TYK2, TYW1, U2AF2, UBA1, UBA3, UBA52, UBB, UBC, UBE2D1, UBE2D2, UBE2D3, UBE2D4, UBE2E2, UBE2G2, UBE2J2, UBE2M, UBE2N, UBE4B, UCHL1, UFD1, UNC119, UNC45B, UNC50, USO1, USP19, UTP18, UTP20, VCP, VCPIP1, VDAC1, VDAC3, VHL, VIM, VPS39, VWF, WARS2, WASL, WDR33, WDR43, WDR46, WDR59, WDR82, WEE1, WIPI2, WWP1, XIAP, XPNPEP1, XPO1, XPO5, XRCC5, XRCC6, YES1, YWHAB, YWHAG, YWHAH, YWHAQ, YWHAZ, ZAP70, ZC3H14, ZRANB1
Column: pone.0026044.s004.xls-Interactions-Interactor_B

Paper: PMC3195953
